Paper: PMC5783787
Source: Rummagene, which extracts columns of genes from supplementary tables. Genes are given as human symbols even where the study used another organism, and not in the table's order.

Column: v1.xml-Table_2-Gene
Genes (47): LIMA1, PABPC4, CHMP1A, ULK3, FANCA, MYBPC3, STK39, SWAP70, BMAL1, IRF5, FHL3, SLC22A4, CSK, NT5C2, MTHFR, GATAD2A, ATF1, ATG7, SLC22A5, CTSW, MEGF9, SCAMP2, HELLS, ADM, CRIP3, CLCN6, NMT1, MDM4, FDFT1, FAM167A, ZNF589, PREX1, SDCCAG8, TPM2, TNNT3, DCAKD, BLK, CDK2AP1, SBF2, SF3A3, MAP4, RRP1B, FBN1, MPI, PHIP, TNPO3, EIF6
